Gene lists read by software from the paper's tables and supplementary files (Rummagene). Names were converted to human gene symbols, whatever the organism studied; row order is not kept.

Genes (33): ALDH2, AIP, ATIC, AXL, ARID1B, AURKA, ADH1C, ATF1, AXIN2, B2M, ATR, AKT2, ADH1B, AMER1, ADGRB3, AR, ARID2, ARID1A, AKT1, APC, AKT3, ATM, BAK1, BAD, BAP1, ARAF, ASCL4, AURKB, ASXL1, ARID5B, ATRX, BARD1, ALK
Column: jcav15p4467s1.pdf-0-ABCB1_MDR

Genes (32): CDK6, CDKN2A, CTCF, CDKN2B, CDK10, CDKN1A, CUX1, CDK8, CYP2A7, CTNNB1, CEP57, CDKN2C, CYP2A6, CDH1, CDKN1B, CHEK2, CYLD, CYP2D6, CEBPA, CSF1R, CRKL, CYP2A13, CDK4, CUL3, CHD4, CDK12, CXCR4, CREBBP, CYP19A1, CTLA4, CHEK1, CDKN1C
Column: jcav15p4467s1.pdf-0-CDC73

Genes (34): FAT1, FH, FGFR2, FGFR3, ERCC5, ERCC4, FOXP1, FGF19, EWSR1, FANCF, FANCD2, FANCM, SPOP, FANCA, FLCN, GATA1, EXT2, FANCL, FRG1, FANCE, ESR1, ERCC3, FANCC, FOXA1, ETV6, FGFR4, EZH2, FBXW7, FLT4, ETV1, FGFR1, FANCI, ETV4, FANCG
Column: jcav15p4467s1.pdf-0-ERCC2

Genes (30): KIT, MAP2K4, KDM6A, IFNG, KMT2C, IKBKE, KITLG, IKZF1, IGF1R, KLLN, LHCGR, LZTR1, IL7R, MAP2K1, JAK1, MAP2K2, IGF2, LRP1B, KIF1B, JUN, JAK3, INPP4B, KDM5A, LMO1, KIF5B, IRF2, IFNGR1, JARID2, JAK2, LYN
Column: jcav15p4467s1.pdf-0-IDH2

Genes (34): PRKN, NAT1, MYCL, NTRK2, NF2, NOTCH3, PAK3, NOTCH1, MYCN, PARP1, PAX5, NCOR1, NRG1, NKX2-1, MUTYH, NQO1, NFKBIA, PARP2, NFE2L2, PBRM1, MYH9, NKX2-4, NTRK1, NBN, NOTCH2, PALLD, MYD88, NPM1, MYC, NTRK3, NF1, NRAS, NSD1, PALB2
Column: jcav15p4467s1.pdf-0-MTOR

Genes (32): PRKDC, RELN, ROS1, PTCH1, RAD50, PTK2, RHOA, RAF1, RAD51D, RAD54L, RNF43, PTPRD, PRKACG, PTPN11, QKI, PTEN, RPTOR, RAC3, RAD51B, PRSS1, RARG, RECQL4, RET, RRM1, PRSS3, RICTOR, RAD51, RAC1, RUNX1, PTPN13, RARA, RAD51C
Column: jcav15p4467s1.pdf-0-PRKACA

Genes (35): TMEM127, TSC1, STAG2, TET2, TNFSF11, STT3A, TP63, TPMT, TNFRSF14, TEKT4, TP53, SOX2, TGFBR2, SRY, SUFU, STAT3, TSC2, SOX21, TEK, TAP1, STK11, SPOP, TNFAIP3, TNFRSF19, TOP2A, THADA, SRC, TOP1, TNFRSF11A, TAP2, TSHR, TERT, SPRY4, STMN1, TMPRSS2
Column: jcav15p4467s1.pdf-0-SOX14

Genes (17): CCND1, BRCA1, CDA, CASP8, BTK, BRD4, BRIP1, BUB1B, BIRC3, CBL, BRCA2, CBLB, BLM, BRAF, BMPR1A, BTG2, CCNE1
Column: jcav15p4467s1.pdf-1-BCL2

Genes (20): DLL3, EPHB2, ERBB3, DENND1A, EPHA3, DDR2, EML4, EPHA2, EP300, DNMT3A, DICER1, EPCAM, EPAS1, EGFR, ERCC1, DUSP2, DPYD, ERBB4, DHFR, EPHA5
Column: jcav15p4467s1.pdf-1-DAXX

Genes (22): GSTT1, GNAQ, GRM8, HGF, HLA-A, GSTM1, HRAS, HDAC9, GRM3, HNF1A, GNAS, GRIN2A, GATA4, IDH1, GSTM5, GSTM4, HDAC2, HSD3B1, GSTP1, GATA6, GNA11, HNF1B
Column: jcav15p4467s1.pdf-1-GATA3

Genes (22): MSH2, MGMT, MED12, MLLT1, MSH6, MEF2B, AFDN, MTHFR, MITF, MET, MECOM, MLLT3, MRE11, MCL1, MAX, MPL, MDM2, MAP4K3, MEN1, MLH3, MLH1, MDM4
Column: jcav15p4467s1.pdf-1-MAP3K4

Genes (22): PDGFRB, PPARD, POLD1, PRDM1, PLK1, PIK3R1, PGR, POLE, PDK1, POLH, PIK3C3, POLD3, PMS1, PRF1, PIK3R2, PKHD1, PPP2R1A, PIK3CA, PLAG1, POT1, PHOX2B, PMS2
Column: jcav15p4467s1.pdf-1-PDGFRA

Genes (19): SDC4, SETBP1, SGK1, SLC7A8, SF3B1, SOS1, SLC3A2, SETD2, SMAD2, SMAD7, SMAD3, SDHA, SDHD, SOX1, SDHC, SMAD4, SDHB, SEPTIN9, SLC34A2
Column: jcav15p4467s1.pdf-1-S_BDS

Genes (20): VHL, YAP1, VAMP2, UGT1A1, CCN6, TUBB4A, WAS, ZNF217, XPC, VEGFA, XPA, ZNF2, WT1, ZNF703, U2AF1, WRN, TUBB4B, XRCC1, TUBB6, TYMS
Column: jcav15p4467s1.pdf-1-TUBB3

Paper: PMC11242333
